Source: Rummagene, which extracts columns of genes from supplementary tables. Genes are given as human symbols even where the study used another organism, and not in the table's order.

Genes (9): CST11 CST2 CST3 CST4 CST5 CST6 CST7 CST8 CST9
Column: aem.02468-25-s0001.xlsx-Table_S1-Supplemental_Table_1_Nucleotide_blast_results_for_cloned_colistin_metagenomic_fragments

Paper: PMC13599516
